Paper: PMC10926166
Source: Rummagene, which extracts columns of genes from supplementary tables. Genes are given as human symbols even where the study used another organism, and not in the table's order.

Column: jp4c00563_si_003.pdf-0-S4
Genes (10): RPS15 RPS16 RPS17 RPS18 RPS19 RPS21 RPS23 RPS24 RPS25 RPS27
